Source: Rummagene, which extracts columns of genes from supplementary tables. Genes are given as human symbols even where the study used another organism, and not in the table's order.

Genes (39): AP3B1 CAND1 CCAR1 CCDC47 CHTOP DDX41 DHX38 ELAVL1 ESYT1 GNAS HBS1L HMGB1 HMGB2 HNRNPA2B1 HNRNPAB HNRNPD HNRNPL KHSRP KRT18 MAZ MSH2 MSH6 MTA1 NUCKS1 PABPN1 PSIP1 RAVER1 RECQL SNW1 SUB1 TARDBP TFCP2 THRAP3 TLN1 UBE2I VAPB XPC XRCC6 YBX1
Column: ppat.1004098.s006.pdf-1-HIST1H1E
Caption: were found to be enriched upon ORF57 expression, including many associated with DNA repair (**Table S1**)  The five top pathway hits from SILAC analysis of iORF57-293 cells. Fold-increases of proteins from the top pathway hits when using the Ingenuity Systems software packet, IPA 9.0 (Ingenuity Systems, Inc.).(PDF)  Click here for additional data file

Genes (24): ATXN10 DPF2 DYNC1H1 H1-0 H1-10 H1-2 HDGFL2 KHSRP LARP1 LRRC59 MAPRE1 NUP155 PABPN1 PPIG PRPF31 RAB10 RBM25 RPS27A SCAF4 SMU1 SRP68 SRSF11 THRAP3 ZKSCAN5
Column: ppat.1004098.s006.pdf-2-HMGB2

Genes (6): MRE11 PARP1 RAD50 XRCC1 XRCC5 XRCC6
Column: ppat.1004098.pdf-0-Unnamed_0

Paper: PMC4006916
